Paper: PMC9972913
Gene lists read by software from the paper's tables and supplementary files (Rummagene). Names were converted to human gene symbols, whatever the organism studied; row order is not kept.

Column: jvi.01943-22-s0002.xlsx-S1C-Prey
Genes (44): SCAMP3, CHMP1A, ANKFY1, EHD4, SCFD1, VPS16, EHD2, PHB2, TOM1, SLC25A4, VPS35, VPS52, VPS4A, SNX5, VMP1, EHD1, TMEM41B, CDK1, AP2A1, TOMM22, VPS18, SCYL2, ITGA2, VPS4B, TM9SF4, NPC1, SNX3, ATP6V1H, VPS39, TMED10, EXOC4, RALB, VPS11, EI24, VPS13C, VPS37A, SQSTM1, SNX4, SLC25A5, USP30, RAB10, AP2B1, TOMM70, MTMR9
